Paper: PMC8327919
Source: Rummagene, which extracts columns of genes from supplementary tables. Genes are given as human symbols even where the study used another organism, and not in the table's order.

Column: supp_gr.275188.120_Supplemental_Table_S2.xlsx-Supplemental_Table_S2_csv-Supplemental_Table_S2_Human_X-palindrome_genes_and_gene_families
Caption: Supplemental Material
Genes (65): CENPVL1, CENPVL2, CSAG1, CSAG2, CSAG3, CT55, CTAG1A, CTAG1B, CXorf49, CXorf49B, CXorf51A, CXorf51B, DMRTC1B, EMD, EOLA1, EOLA2, ETDA, ETDB, F8A2, F8A3, FAM156B, FAM236A, FAM236B, FAM236C, FAM236D, FLNA, H2AB2, H2AB3, H2BW1, H2BW2, HSFX1, HSFX2, HSFX3, HSFX4, IKBKG, LDOC1, MAGEA1, MAGEA11, MAGEA12, MAGEA2, MAGEA2B, MAGEA3, MAGEA6, MAGEA8, MAGEA9B, MAGED4B, NXF2, NXF2B, PABPC1L2A, PABPC1L2B, PNMA6A, PWWP4, RHOXF1, RHOXF2B, SPANXC, SSX2, SSX2B, SSX4, SSX4B, TCP11X1, TCP11X2, TMEM185A, USP51, XAGE1A, XAGE1B

Column: supp_gr.275188.120_Supplemental_Table_S2.xlsx-Supplemental_Table_S2_csv-Unnamed_1
Caption: Supplemental Material
Genes (71): CENPVL1, CENPVL2, CSAG1, CSAG2, CSAG3, CT55, CTAG1A, CTAG1B, CXorf49, CXorf49B, CXorf51A, CXorf51B, DMRTC1, DMRTC1B, EMD, EOLA1, EOLA2, ETDA, ETDB, F8A3, FAM156A, FAM156B, FAM236A, FAM236B, FAM236C, FAM236D, FLNA, H2AB2, H2AB3, H2BW1, H2BW2, HSFX1, HSFX2, HSFX3, HSFX4, IKBKG, LDOC1, MAGEA1, MAGEA11, MAGEA12, MAGEA2, MAGEA2B, MAGEA3, MAGEA6, MAGEA8, MAGEA9, MAGEA9B, MAGED4, MAGED4B, NXF2, NXF2B, PABPC1L2A, PABPC1L2B, PNMA6A, PWWP4, RHOXF1, RHOXF2, RHOXF2B, SPANXC, SSX2, SSX2B, SSX4, SSX4B, TCP11X1, TCP11X2, TMEM185A, TMSB15B, TMSB15C, USP51, XAGE1A, XAGE1B

Column: supp_gr.275188.120_Supplemental_Table_S2.xlsx-Supplemental_Table_S2_csv-Unnamed_2
Caption: Supplemental Material
Genes (23): CSAG2, CTAG1B, CXorf49, CXorf51A, DMRTC1, ETDB, F8A1, FAM236B, FAM236D, H2AC21, HSFX2, HSFX3, IKBKG, MAGEA2, MAGEA3, MAGEA9, MAGED4, NXF2, PNMA6A, PWWP4, RHOXF2, SSX2, SSX4
